Paper: PMC11698062
Source: Rummagene, which extracts columns of genes from supplementary tables. Genes are given as human symbols even where the study used another organism, and not in the table's order.

Column: jexbio-227-247978-TableS3.xlsx-Sheet2-Unnamed_2; jexbio-227-247978-TableS3.xlsx-liv-Unnamed_16
Genes (10): ADTRP, APCS, HAL, HSD17B13, HSD17B6, ITIH1, NRN1, RBP4, RGN, SLC2A9

Column: jexbio-227-247978-TableS3.xlsx-Sheet2-Unnamed_4
Genes (7): ADTRP, GJB1, MTARC1, PIGR, PNPLA3, PPP1R3G, XKR9

Column: jexbio-227-247978-TableS3.xlsx-lu-Unnamed_4
Genes (23): ADCY2, AKR7A3, ANG, ATP1A2, CAMKK1, CCL11, CHRM1, CLIC5, CNR1, CNTN2, CNTN3, FAM171B, FAM3D, FRRS1L, ITIH1, ITLN1, LMTK1, MAP2, MIGA1, PAQR8, SGIP1, SLC9A5, SYP

Column: jexbio-227-247978-TableS3.xlsx-lu-Unnamed_5
Genes (12): ACSM1, AKAP6, CCL11, CPNE4, CYP1A1, FAIM2, GRIK5, LRRN1, NFASC, NRN1, SLC26A3, SLC9A5

Column: jexbio-227-247978-TableS3.xlsx-lu-Unnamed_6
Genes (8): APBB1, CD1D, EMP1, FAT3, PYCARD, SHANK1, SHISA6, SYP

Column: jexbio-227-247978-TableS3.xlsx-lu-Unnamed_7
Genes (7): APLP1, ARG1, NRXN1, PYCARD, SCGB1A1, SLC17A2, TENM3

Column: jexbio-227-247978-TableS3.xlsx-gi-Unnamed_2
Genes (41): ADH4, ALPI, APOB, AQP4, CA9, CACNA1B, CARMIL2, CDA, CLIC5, CLSTN3, DNAJC6, ENTPD8, ERN2, FJX1, GLOD5, GPA33, GPRC5B, HSD17B13, KCNAB3, KLF4, LMTK1, LRRTM3, MINAR2, MS4A8, NAGS, NETO2, PCDHAC2, PKLR, POF1B, PRRT2, REG4, SAMD14, SLC17A4, SNAP91, SULT1B1, SV2A, THY1, TMEM150B, UGT3A1, UNC13C, VIL1

Column: jexbio-227-247978-TableS3.xlsx-gi-Unnamed_3
Genes (41): ACSBG1, ADH6, ANKRD40CL, APOC2, ARHGDIG, CACNA1G, CASZ1, CBARP, CFI, CNR1, CRIP1, DNM1, ESRP1, ESRP2, FRMPD1, GOLT1A, GPRC5A, GPRIN1, HSD17B2, KCNF1, KLF5, LSAMP, MLLT11, MUC4, NLRP6, NOVA1, PCSK1, PLA2G12B, POSTN, PTPN5, ROS1, SCN3A, SLC22A2, SNPH, SULT2A1, SYN1, TLCD3B, TMEM236, UGT3A2, VGF, ZG16

Column: jexbio-227-247978-TableS3.xlsx-gi-Unnamed_4
Genes (40): ADCY2, ADTRP, ANXA13, APOC3, ARHGEF4, CACNA2D1, CCDC136, CCL28, CIDEC, CNTFR, CYTIP, EFR3B, F13B, FABP2, GABBR1, GRIK5, GSTA1, GUCA2A, HSD17B6, KCNMA1, KRT19, MAG, MPP3, MYO3B, NR0B2, NRGN, PCSK2, PLG, PRAP1, PTPRN2, SCIN, SCRN1, SLC27A2, SNURF, SYN2, TAT, TMCC2, TMEM45B, UPB1, VWA5B2

Column: jexbio-227-247978-TableS3.xlsx-gi-Unnamed_5
Genes (40): ADCY8, AGMAT, AOC1, APOM, ASIC4, CACNB1, CCNB2, CELF4, CLDN2, CNTNAP1, DES, ELAVL2, F5, FAM3D, GABRD, GRIN1, GSTA3, GUCY2C, HSD3B1, KIAA0408, LGALS2, MAGEE1, MSI1, MYRFL, NR1H4, NSG2, PFN2, PON3, PRSS27, RASGRF1, SEPTIN5, SLC26A3, SLC2A2, SPOCK1, SYP, TCEA3, TMEM229A, TMEM61, URAD, ZCCHC18

Column: jexbio-227-247978-TableS3.xlsx-gi-Unnamed_6
Genes (40): ADGRB1, AGMO, AP1M2, AQP8, ATP1A2, CACNB4, CDH17, CELF6, CP, CPLX2, DMBT1, ENHO, FABP1, GAP43, HABP2, HAP1, HHLA2, IHH, KIF3C, LPO, MAP1A, MT3, NEURL3, NR1I2, NTRK2, PITPNM3, PPP1R3B, PRX, RELL2, SACK1E, SGIP1, SLC2A9, SLC44A4, SPOCK2, SYT1, TLCD2, TMEM59L, TNS4, XKR9, ZNF536

Column: jexbio-227-247978-TableS3.xlsx-gi-Unnamed_7
Genes (40): AADAC, AGAP2, AGXT2, APOL3, ASPDH, B4GALNT4, CACNG7, CDHR5, CELSR3, CLCN4, CPS1, CRMP1, DPEP1, ENO2, FBP1, FGFBP1, GGT7, HAO2, HECW1, HKDC1, ITIH4, KIF5A, MALL, MAP1B, MYPOP, NOXO1, OLFM1, OSGIN1, PLCH2, PRLR, PTK6, RGS4, SH3GL2, SLC38A4, SMIM22, SPTB, SYT11, TM4SF4, TOX2, TRIM31

Column: jexbio-227-247978-TableS3.xlsx-gi-Unnamed_8
Genes (40): ABCB11, AHI1, AHSG, ARG1, B4GALT2, BCO1, CADPS, CDX1, CHGB, CREB3L3, DAB1, DPT, EPHB6, FMO1, GATA5, GNAO1, GNMT, HGD, HPGD, HYDIN, IYD, LARP6, MAP2, MFAP4, NACAD, NPC1L1, OTC, PANX2, PLP1, PTPRH, QPRT, RIMS2, SHANK1, SLC39A5, SPINK4, SPTBN4, SYT5, TMEM79, TPPP, TSPAN1

Column: jexbio-227-247978-TableS3.xlsx-gi-Unnamed_9
Genes (39): ABCC2, AJM1, AKR7A3, ATOH1, BCL11A, BHMT2, CALB2, CDX2, CHL1, CTH, DAGLA, DUOX2, FAM171B, FMO3, GCG, GNG3, HNF4G, IGF2BP2, IGSF9B, LEAP2, LGI4, MAST1, NAPB, OLFM4, PAQR8, PAQR9, PBLD, PLPPR2, PYCARD, RDH16, RTN1, SLC22A17, SMLR1, SST, ST14, SYT7, TSPAN8, TSPOAP1, UGT1A9

Column: jexbio-227-247978-TableS3.xlsx-gi-Unnamed_10
Genes (40): ABCG5, ALDH8A1, AP3B2, B3GNT3, BRSK1, C8G, CAMK2B, CFTR, CHN1, CYP1A1, DCLK1, EMP1, FBXL16, FMO4, GCNT3, GPM6B, HOGA1, IL7R, INSYN1, LIPG, LRFN1, MDGA1, MS4A10, NCAM1, OSR2, PCDH10, PCK1, PPP1R9A, PYY, RGN, RTN2, SALL1, SLC29A4, SOAT2, STMN3, STYK1, TAGLN3, TSPYL4, TTC22, UGT2A3

Column: jexbio-227-247978-TableS3.xlsx-gi-Unnamed_11
Genes (40): A3GALT2, ABCG8, ALDOB, APBA1, BCL2L14, CA11, CA3, CAMKK1, CHST1, CLDN23, DLG2, DNAJC22, ENPP7, FCHO1, FMO5, GGT6, GPR37L1, HP, ISX, JPH1, LRRC73, MED12L, MS4A12, MTARC1, NDRG4, PCDH7, PDZK1, PLAC8, PRKCB, RASEF, RYR2, SHMT1, SLC9A5, ST6GALNAC1, STMN4, TDRKH, TM4SF20, TTYH1, TUBAL3, UGT2B17

Column: jexbio-227-247978-TableS3.xlsx-gi-Unnamed_12
Genes (40): ACOT12, AGR2, APBB1, APOA4, BTN3A3, CACNA1A, CAMTA1, CCL16, CLDN7, CLIP3, DLG4, ECHDC3, EPS8L3, FGF12, GC, GIPC2, GPRASP2, HPX, ITLN1, JPH4, LRRTM1, MIGA1, MS4A18, MTTP, NELL2, PCDH8, PIPOX, PNLIPRP2, PRRT1, RBP2, S100B, SLC17A2, SNAP25, STXBP1, SUGCT, TENM2, TMC4, UBE2C, UCHL1, UGT2B7

Column: jexbio-227-247978-TableS3.xlsx-hyp-Unnamed_5
Genes (7): CBLN1, GRM4, GUCA2A, KRT20, MAP1A, RNF182, VIL1

Column: jexbio-227-247978-TableS3.xlsx-hyp-Unnamed_6
Genes (5): ALPI, CTNND2, FAT3, MAP2, SLC1A6

Column: jexbio-227-247978-TableS3.xlsx-hyp-Unnamed_25
Genes (8): ADCYAP1R1, GNG13, MYB, NEUROD1, PDZK1, PKLR, TNR, ZG16

Column: jexbio-227-247978-TableS3.xlsx-kid-Unnamed_4
Genes (9): ADTRP, AKR7A3, GLYAT, MTARC1, PIGR, PNPLA3, PPP1R3G, SLC17A1, XKR9

Column: jexbio-227-247978-TableS3.xlsx-kid-Unnamed_10
Genes (6): ADTRP, PIGR, PNPLA3, PPP1R3G, SLC17A1, XKR9
